Paper: PMC13702178
Source: Rummagene, which extracts columns of genes from supplementary tables. Genes are given as human symbols even where the study used another organism, and not in the table's order.

Column: v1.xml-Table_3-Gene_Symbol
Genes (7): CCR2 IL11RA IL15RA IL22RA2 IL2RG TNFRSF11B TNFRSF12A
